Gene lists read by software from the paper's tables and supplementary files (Rummagene). Names were converted to human gene symbols, whatever the organism studied; row order is not kept.

Genes (70): MX2, IFI44, ID4, ZSCAN12, SP110, ATP2C1, METAP2, FZD3, VPS13A, EIF2AK2, PPIG, ZNF83, GK, MARCHF6, PAFAH1B2, ABCA1, ACTC1, SMC5, XAF1, SLC4A7, CLCA2, H2AC16, KRAS, PPP2R2B, SEC24D, PRKAR2B, AP4S1, BCL2L11, ACIN1, ZC3HAV1, CNTNAP2, GNAI1, CYP2C8, NDUFB2, TLN1, UMPS, CHRNA5, RANBP9, PRKAR1B, OAS2, ZNF112, USP24, MATK, TRIM45, ENOX2, MX1, PDE4D, PBX2, RPL13, ITM2A, TMOD3, FBLN1, TLL1, RP2, DLG1, STAT1, GLRA1, ISG15, DCLRE1B, MRPS14, CNR1, TIA1, ITGB8, SFRP1, DDX6, CRYBG2, CASP2, RAB3GAP1, TFPI, SMC4
Column: 1471-2164-9-479.nxml--Unnamed_1
Caption: to 0.45-fold decrease in expression at 4 h were chosen for further analysis (Table **2A**)  Effect of cichoric acid on gene expression in human iDCsCommon NameDLG1PBX2ID4CNTNAP2DDX6GNAI1TMOD3TFPITLL1RAB3GAPHIST1H2ALSLC4A7FBLN1CYP2C8PPIGNBS1NDUFB2COVA1ZNF305PAFAH1B2(From 0.23 to 0.45-fold)GKSMC4L1ATP2C1MATKUSP24SEC24DTLN1METAP2PRKAR2BEDG2ITGB8UMPSRPL13DCLRE1BCLCA2CASP2ACINUSPGLYRPIBETAZNF228AP4S1C8ORF17DKFZP566K023GLRA1FZD3SFRP1CHACACTCTRIM45PDE4DKRAS2AIM1LPPP2R2BITM2ACNR1CHRNA5SMC5L1PRKAR1BABCA1(From 0.13 to 0.37-fold)MX1IFI44G1P2PRKROAS2BCL2L11STAT1MX2SP110SNMRPS14TEB4HSXIAPAF1RP2ZNF83ZAPTIA1RANBP9

Paper: PMC2571112
